Paper: PMC9747719
Source: Rummagene, which extracts columns of genes from supplementary tables. Genes are given as human symbols even where the study used another organism, and not in the table's order.

Column: 41467_2022_35433_MOESM6_ESM.xlsx-Sheet_1-Cluster
Caption: We next focused on the markers of the **3**  Supplementary Data 3
Genes (5): C2, C3, C4A, C5, C6
